Paper: PMC11368688 (part 28 of 34)
Source: Rummagene, which extracts columns of genes from supplementary tables. Genes are given as human symbols even where the study used another organism, and not in the table's order.

Column: mmc3.xlsx-RPE_cellular_component-Unnamed_2696
Genes (6): CDC73 FNDC3A MYBBP1A PPME1 RHOBTB3 SERPINA1

Column: mmc3.xlsx-RPE_cellular_component-Unnamed_2697
Genes (6): ATP8A1 CAND1 GOLGA2 GSTP1 MTAP TPR

Column: mmc3.xlsx-RPE_cellular_component-Unnamed_2698
Genes (6): DAAM2 DAG1 GDI2 NIBAN1 NUP58 SLC2A1

Column: mmc3.xlsx-RPE_cellular_component-Unnamed_2699
Genes (5): C2CD5 CPPED1 FASTKD5 FDXR UTRN

Column: mmc3.xlsx-RPE_cellular_component-Unnamed_2700
Genes (6): BCAT1 DDX46 DHX9 LCMT1 MOSPD2 RBM47

Column: mmc3.xlsx-RPE_cellular_component-Unnamed_2701
Genes (6): ALKBH5 CAMSAP3 CARS1 CELF2 VTA1 YWHAQ

Column: mmc3.xlsx-RPE_cellular_component-Unnamed_2702
Genes (6): CACYBP NAP1L4 RBM12B RFC1 SUDS3 TRA2B

Column: mmc3.xlsx-RPE_cellular_component-Unnamed_2703
Genes (6): ATP1B1 BNC2 NDUFA5 NUP153 PGM2 RABGGTA

Column: mmc3.xlsx-RPE_cellular_component-Unnamed_2704
Genes (6): ABCC1 OTUB1 PARP4 SERPINB9 TIPRL VAPB

Column: mmc3.xlsx-RPE_cellular_component-Unnamed_2705
Genes (6): ATP1A3 DBNL DDR2 PAICS PSIP1 TP53BP1

Column: mmc3.xlsx-RPE_cellular_component-Unnamed_2706
Genes (6): ANP32A CCN2 IFITM3 SBF1 SOD3 USO1

Column: mmc3.xlsx-RPE_cellular_component-Unnamed_2707
Genes (6): IDH3B IGF2BP2 NDUFS2 PAFAH1B3 PPP2R5D SEH1L

Column: mmc3.xlsx-RPE_cellular_component-Unnamed_2708
Genes (6): AP1S2 DDX3X DUT FSCN1 RPL37A UFC1

Column: mmc3.xlsx-RPE_cellular_component-Unnamed_2709
Genes (6): CD9 CTSV PFDN2 PFKP SIRPA SRPRB

Column: mmc3.xlsx-RPE_cellular_component-Unnamed_2710
Genes (6): F11R FKBP1A GLDC LIMS1 NSFL1C PSME1

Column: mmc3.xlsx-RPE_cellular_component-Unnamed_2711
Genes (6): FECH IGSF8 IL33 KDM1A RRP12 U2SURP

Column: mmc3.xlsx-RPE_cellular_component-Unnamed_2712
Genes (6): ARGLU1 MYBBP1A PARK7 RNMT SLC25A10 TAGLN2

Column: mmc3.xlsx-RPE_cellular_component-Unnamed_2713
Genes (6): ATP8A1 COLEC12 HDGF KRT18 LSM14A NDUFA6

Column: mmc3.xlsx-RPE_cellular_component-Unnamed_2714
Genes (6): GFM1 NCAM2 NCBP3 NUP58 PTPRK RPL18

Column: mmc3.xlsx-RPE_cellular_component-Unnamed_2715
Genes (6): CPPED1 FAM169A NES NUP37 SUCLG2 UBAC2

Column: mmc3.xlsx-RPE_cellular_component-Unnamed_2716
Genes (5): DNM1L NAXE NUDT5 RBM47 SNU13

Column: mmc3.xlsx-RPE_cellular_component-Unnamed_2717
Genes (6): KRT8 PBXIP1 POR SUN1 TSN YWHAQ

Column: mmc3.xlsx-RPE_cellular_component-Unnamed_2718
Genes (6): ABHD14B EXOSC8 NCOR2 PMVK RFC1 TWF1

Column: mmc3.xlsx-RPE_cellular_component-Unnamed_2719
Genes (6): ADAR ALDH6A1 FBLN2 PGM2 PKP4 ZMYND8

Column: mmc3.xlsx-RPE_cellular_component-Unnamed_2720
Genes (6): ECHS1 HNRNPUL1 PARP4 PPP4R3A SRSF10 TRIOBP

Column: mmc3.xlsx-RPE_cellular_component-Unnamed_2721
Genes (6): ERH FLNB INPP5A RHBDD1 TFIP11 TP53BP1

Column: mmc3.xlsx-RPE_cellular_component-Unnamed_2722
Genes (6): AFDN GLRX3 HNRNPC IFI30 SOD3 TFAM

Column: mmc3.xlsx-RPE_cellular_component-Unnamed_2723
Genes (6): GATAD2B HSD17B4 IGF2BP2 NUMB P4HA2 XRCC5

Column: mmc3.xlsx-RPE_cellular_component-Unnamed_2724
Genes (6): FSCN1 GPS1 KIF2A PDK2 S100A13 SRP54

Column: mmc3.xlsx-RPE_cellular_component-Unnamed_2725
Genes (6): ALYREF BDH1 CD9 ISCA2 KDSR S100A6

Column: mmc3.xlsx-RPE_cellular_component-Unnamed_2726
Genes (6): ELAVL1 LRPAP1 PSME1 RFC4 S100A7 SRSF5

Column: mmc3.xlsx-RPE_cellular_component-Unnamed_2727
Genes (6): DYNLL1 FECH PTGR2 S100A9 SORCS2 TAPT1

Column: mmc3.xlsx-RPE_cellular_component-Unnamed_2728
Genes (6): DDX41 FLG GMPR2 HNRNPA3 RNMT SAR1B

Column: mmc3.xlsx-RPE_cellular_component-Unnamed_2729
Genes (6): ARPP19 KRT18 MACROH2A1 MARK2 PDK1 S100A10

Column: mmc3.xlsx-RPE_cellular_component-Unnamed_2730
Genes (6): BLVRA COX4I1 LHPP MTX3 NCBP3 STT3A

Column: mmc3.xlsx-RPE_cellular_component-Unnamed_2731
Genes (6): FAM169A NUP88 PLRG1 PTGR1 SERPINA3 SNX27

Column: mmc3.xlsx-RPE_cellular_component-Unnamed_2732
Genes (5): ANKFY1 BUB3 NME1-NME2 NUCB1 SRP19

Column: mmc3.xlsx-RPE_cellular_component-Unnamed_2733
Genes (6): GTF2I HTRA1 LTBP1 PALLD PTGFRN TSN

Column: mmc3.xlsx-RPE_cellular_component-Unnamed_2734
Genes (6): ANP32E EXOSC8 MYO7A NRF1 SEC63 SNX25

Column: mmc3.xlsx-RPE_cellular_component-Unnamed_2735
Genes (6): ERBIN PKP4 PRPF40A PTPRM RTN4IP1 TSPAN8

Column: mmc3.xlsx-RPE_cellular_component-Unnamed_2736
Genes (6): CDKN2AIP HNRNPUL1 PICALM SEC22B SMPD4 TARS2

Column: mmc3.xlsx-RPE_cellular_component-Unnamed_2737
Genes (6): AASS RAI14 RHBDD1 RPL26 RPRD2 SSB

Column: mmc3.xlsx-RPE_cellular_component-Unnamed_2738
Genes (6): AFDN CDK11B FHL2 PLXNA1 SPCS3 TIAL1

Column: mmc3.xlsx-RPE_cellular_component-Unnamed_2739
Genes (6): AP1G1 DDX42 PREP RPL31 WDR1 XRCC5

Column: mmc3.xlsx-RPE_cellular_component-Unnamed_2740
Genes (6): G6PD GPS1 RBM4 RPL27 RPL30 SV2A

Column: mmc3.xlsx-RPE_cellular_component-Unnamed_2741
Genes (6): BDH1 GALK1 HYDIN MPP2 PCYOX1 UFL1

Column: mmc3.xlsx-RPE_cellular_component-Unnamed_2742
Genes (6): CREB1 FOLR1 PEX11B PRKCSH RFC4 UBE2V2

Column: mmc3.xlsx-RPE_cellular_component-Unnamed_2743
Genes (6): DGLUCY DYNLL1 EML2 GAP43 PHGDH TARS1

Column: mmc3.xlsx-RPE_cellular_component-Unnamed_2744
Genes (6): BCAS2 ERGIC1 GFAP HNRNPA3 LAMB2 UBR5

Column: mmc3.xlsx-RPE_cellular_component-Unnamed_2745
Genes (6): CYRIB DKC1 LSM4 PDK1 RBM17 SLC35B2

Column: mmc3.xlsx-RPE_cellular_component-Unnamed_2746
Genes (6): COXFA4L2 HDAC2 SHANK2 SLC25A12 STT3A WNT2B

Column: mmc3.xlsx-RPE_cellular_component-Unnamed_2747
Genes (6): CNP DTNA ITPRID2 ME1 SERPINA3 UQCRB

Column: mmc3.xlsx-RPE_cellular_component-Unnamed_2748
Genes (6): API5 GSTO1 MYH14 NME1-NME2 SCRN1 TAGLN3

Column: mmc3.xlsx-RPE_cellular_component-Unnamed_2749
Genes (6): AP1M1 ATP5PB CAPN1 EMG1 JUP PTGFRN

Column: mmc3.xlsx-RPE_cellular_component-Unnamed_2750
Genes (6): IDH1 NRF1 PC SLC35E1 SLK SPTBN2

Column: mmc3.xlsx-RPE_cellular_component-Unnamed_2751
Genes (6): ATP6AP1 CFL1 HNRNPLL NIT2 NUP62 PICALM

Column: mmc3.xlsx-RPE_cellular_component-Unnamed_2752
Genes (5): AASS CKAP5 FARP1 FHL1 RBM15

Column: mmc3.xlsx-RPE_cellular_component-Unnamed_2753
Genes (6): CRYAB DNASE1L1 PLXNA1 SARS2 SYNPO TKT

Column: mmc3.xlsx-RPE_cellular_component-Unnamed_2754
Genes (6): ACTN1 AP1G1 ATP2B1 FLNA RNH1 SELENOW

Column: mmc3.xlsx-RPE_cellular_component-Unnamed_2755
Genes (6): ACTR1A EFEMP1 EFTUD2 G6PD H6PD PUF60

Column: mmc3.xlsx-RPE_cellular_component-Unnamed_2756
Genes (6): COX7A2 DNAJC3 HYDIN SERPINH1 STRAP ZNF207

Column: mmc3.xlsx-RPE_cellular_component-Unnamed_2757
Genes (6): COL11A1 FOLR1 HSPA2 NDUFS1 PAFAH1B2 RER1

Column: mmc3.xlsx-RPE_cellular_component-Unnamed_2758
Genes (6): DCAF1 GAP43 KPRP PRKCD SLC30A7 TOR1AIP1

Column: mmc3.xlsx-RPE_cellular_component-Unnamed_2759
Genes (6): CELF1 CNN3 ERGIC1 KRT80 SLC37A4 TMX1

Column: mmc3.xlsx-RPE_cellular_component-Unnamed_2760
Genes (6): ABCD3 CASP14 NAGK NXF1 PPP3CB SLC35B2

Column: mmc3.xlsx-RPE_cellular_component-Unnamed_2761
Genes (6): COXFA4L2 CYB5R2 NSDHL SLC4A4 STIM1 TGFB1I1

Column: mmc3.xlsx-RPE_cellular_component-Unnamed_2762
Genes (6): CNP GDI1 MARCKS PGAM5 SIN3A TMED5

Column: mmc3.xlsx-RPE_cellular_component-Unnamed_2763
Genes (6): BCKDK GBP1 MTHFD1L PPT1 TAGLN3 ZC3H11A

Column: mmc3.xlsx-RPE_cellular_component-Unnamed_2764
Genes (6): CDK5RAP3 DAAM1 GOT1 JUP MAN2B1 POLR2E

Column: mmc3.xlsx-RPE_cellular_component-Unnamed_2765
Genes (6): ALDOA LMBRD1 PC RAB18 SMARCA4 ZCCHC8

Column: mmc3.xlsx-RPE_cellular_component-Unnamed_2766
Genes (6): CTBS CYP1B1 FKBP9 GNL3 KTN1 NIT2

Column: mmc3.xlsx-RPE_cellular_component-Unnamed_2767
Genes (6): BAG2 CHERP FHL1 MVP P3H3 TSPAN14

Column: mmc3.xlsx-RPE_cellular_component-Unnamed_2768
Genes (6): FUBP1 IK ME3 PPP1R9B QPRT SYNPO

Column: mmc3.xlsx-RPE_cellular_component-Unnamed_2769
Genes (6): ACADM ACTN1 C4A CHCHD2 GNAZ ZNF185

Column: mmc3.xlsx-RPE_cellular_component-Unnamed_2770
Genes (6): AIFM2 ERO1A PCDH7 PSMA7 TOP2B ZNF207

Column: mmc3.xlsx-RPE_cellular_component-Unnamed_2771
Genes (6): CAMK2B EHD1 FNDC3A HSPA2 NFIC PGAM1

Column: mmc3.xlsx-RPE_cellular_component-Unnamed_2772
Genes (6): CAND1 CAST CLTC COG6 PGM1 PRKCD

Column: mmc3.xlsx-RPE_cellular_component-Unnamed_2773
Genes (5): ACTL6A DAG1 GNAS KRT80 YWHAZ

Column: mmc3.xlsx-RPE_cellular_component-Unnamed_2774
Genes (6): ADNP HTATSF1 POLDIP3 PPP3CB SMARCA1 ZMYM2

Column: mmc3.xlsx-RPE_cellular_component-Unnamed_2775
Genes (6): C2CD5 EXOSC6 LDHB SH3GLB1 TM9SF3 TTC7A

Column: mmc3.xlsx-RPE_cellular_component-Unnamed_2776
Genes (6): ANXA11 BCAT1 DDX39B NCAM1 PLPP3 TGFB1I1

Column: mmc3.xlsx-RPE_cellular_component-Unnamed_2777
Genes (6): ACBD5 CELF2 DHCR24 GFUS HYOU1 SIN3A

Column: mmc3.xlsx-RPE_cellular_component-Unnamed_2778
Genes (6): BCKDK CDC5L MYH11 POLR2A SGCE SUDS3

Column: mmc3.xlsx-RPE_cellular_component-Unnamed_2779
Genes (6): DAAM1 ENTPD8 HLA-B IQSEC1 NUP153 PGM5

Column: mmc3.xlsx-RPE_cellular_component-Unnamed_2780
Genes (6): ALDOA COA7 HLA-A HMGA1 OTUB1 PDLIM5

Column: mmc3.xlsx-RPE_cellular_component-Unnamed_2781
Genes (6): ASRGL1 ATP1A3 HSP90AB1 KTN1 RCC1L RPS8

Column: mmc3.xlsx-RPE_cellular_component-Unnamed_2782
Genes (6): DPP7 EWSR1 MVP SRRT TMEM106B USO1

Column: mmc3.xlsx-RPE_cellular_component-Unnamed_2783
Genes (6): AP1S2 DPM1 HNRNPF ILK OPLAH QPRT

Column: mmc3.xlsx-RPE_cellular_component-Unnamed_2784
Genes (6): AGPAT2 CHCHD2 CTSV DDX17 FDFT1 UBE2L3

Column: mmc3.xlsx-RPE_cellular_component-Unnamed_2785
Genes (6): NAPRT PMPCA PRODH RRP12 SMU1 SULT1A1

Column: mmc3.xlsx-RPE_cellular_component-Unnamed_2786
Genes (6): EPS15 ERO1A PAFAH1B1 RANBP1 SLC25A10 SNX12

Column: mmc3.xlsx-RPE_cellular_component-Unnamed_2787
Genes (6): ACSF2 CAMK2B COL5A1 LSM14A MPST PTGES3

Column: mmc3.xlsx-RPE_cellular_component-Unnamed_2788
Genes (6): AGAP3 ALG9 CAST MAVS RPL18 SARDH

Column: mmc3.xlsx-RPE_cellular_component-Unnamed_2789
Genes (6): CMPK1 DEK HECW1 HK1 LPP NUP37

Column: mmc3.xlsx-RPE_cellular_component-Unnamed_2790
Genes (6): ACTA2 ARFGEF2 DNM1L ERMN PCSK6 YWHAZ

Column: mmc3.xlsx-RPE_cellular_component-Unnamed_2791
Genes (6): ADNP AP2B1 KRT8 PLAA RPL6 SURF4

Column: mmc3.xlsx-RPE_cellular_component-Unnamed_2792
Genes (6): GTF3C5 HAGH HNRNPDL LDHB TMED4 TWF1

Column: mmc3.xlsx-RPE_cellular_component-Unnamed_2793
Genes (6): AKAP8L ALDH6A1 DDX39B GALE GHITM ILF3

Column: mmc3.xlsx-RPE_cellular_component-Unnamed_2794
Genes (6): ACBD5 GTF3C4 NDRG1 PPP4R3A PTK2B ZCCHC3

Column: mmc3.xlsx-RPE_cellular_component-Unnamed_2795
Genes (6): HHATL HNRNPC MYH11 NFIX PACSIN1 TMEM254

Column: mmc3.xlsx-RPE_cellular_component-Unnamed_2796
Genes (6): EXOSC2 GPI LSS NUMB PGM5 SEMA3B

Column: mmc3.xlsx-RPE_cellular_component-Unnamed_2797
Genes (6): HLA-A MBP POLR1C SERPINB6 SRP54 TBL1XR1

Column: mmc3.xlsx-RPE_cellular_component-Unnamed_2798
Genes (6): ASS1 DHX30 EPPK1 ISCA2 RNASE1 RPS8

Column: mmc3.xlsx-RPE_cellular_component-Unnamed_2799
Genes (6): PRPS1 SRSF5 TM9SF4 TMED7 TMEM106B WASHC4

Column: mmc3.xlsx-RPE_cellular_component-Unnamed_2800
Genes (6): EPN1 ILK RBM15B SH3GLB2 SRCIN1 TMEM123

Column: mmc3.xlsx-RPE_cellular_component-Unnamed_2801
Genes (6): ARPP19 CERS1 DCD DDX17 KHSRP PPCS

Column: mmc3.xlsx-RPE_cellular_component-Unnamed_2802
Genes (5): COX4I1 DDT GPX1 SMU1 TCEAL3

Column: mmc3.xlsx-RPE_cellular_component-Unnamed_2803
Genes (5): CAMK2A NUP88 PAFAH1B1 PNPLA6 SET

Column: mmc3.xlsx-RPE_cellular_component-Unnamed_2804
Genes (5): ANKFY1 CST3 MPST NHERF2 SPTAN1

Column: mmc3.xlsx-RPE_cellular_component-Unnamed_2805
Genes (5): AGAP3 ARMCX1 GTF2I PPME1 WDR26

Column: mmc3.xlsx-RPE_cellular_component-Unnamed_2806
Genes (5): CNPY3 DEK GSTP1 PRPF8 RFC5

Column: mmc3.xlsx-RPE_cellular_component-Unnamed_2807
Genes (5): DAAM2 DCTN2 ERMN VEZF1 YWHAB

Column: mmc3.xlsx-RPE_cellular_component-Unnamed_2809
Genes (5): HAGH LCMT1 MAP2K4 NDUFS5 SEC22B

Column: mmc3.xlsx-RPE_cellular_component-Unnamed_2810
Genes (5): AKAP8L ALKBH5 CSTF2 RPL26 STMN1

Column: mmc3.xlsx-RPE_cellular_component-Unnamed_2811
Genes (5): CD151 GBE1 RBM12B SF3A3 SLC16A3

Column: mmc3.xlsx-RPE_cellular_component-Unnamed_2812
Genes (5): CDK11B ERLIN1 PTK2B RABGGTA TSPAN6

Column: mmc3.xlsx-RPE_cellular_component-Unnamed_2813
Genes (5): ABCC1 AK1 DDX42 NFIX PDCD6IP

Column: mmc3.xlsx-RPE_cellular_component-Unnamed_2814
Genes (5): ADPRS LSS MBD3 PAICS RPL27

Column: mmc3.xlsx-RPE_cellular_component-Unnamed_2815
Genes (5): FKBP7 IFITM3 MBP MOCS1 PRKCSH

Column: mmc3.xlsx-RPE_cellular_component-Unnamed_2816
Genes (5): EML2 PPA1 SEH1L STXBP2 TM9SF4

Column: mmc3.xlsx-RPE_cellular_component-Unnamed_2817
Genes (5): DDX3X GFAP MACROH2A2 RCOR3 TMEM123

Column: mmc3.xlsx-RPE_cellular_component-Unnamed_2818
Genes (5): INPP5K KHSRP LSM4 SIRPA STXBP1

Column: mmc3.xlsx-RPE_cellular_component-Unnamed_2819
Genes (5): DDT FKBP1A NIBAN2 SERPINA1 SUPT5H

Column: mmc3.xlsx-RPE_cellular_component-Unnamed_2820
Genes (5): CAMK2A GOLGA2 KDM1A MYH14 PGK1

Column: mmc3.xlsx-RPE_cellular_component-Unnamed_2821
Genes (5): ARGLU1 CST3 EMG1 GLO1 SLC2A1

Column: mmc3.xlsx-RPE_cellular_component-Unnamed_2822
Genes (5): COLEC12 FDXR PPME1 SLC35E1 YARS1

Column: mmc3.xlsx-RPE_cellular_component-Unnamed_2823
Genes (5): DDX46 HDAC1 NCAM2 NUP62 PRPS2

Column: mmc3.xlsx-RPE_cellular_component-Unnamed_2824
Genes (5): CAMSAP3 FARP1 GSTP1 SCAI UBAC2

Column: mmc3.xlsx-RPE_cellular_component-Unnamed_2826
Genes (5): CRB2 LCMT1 NDUFA5 SARS2 SUN1

Column: mmc3.xlsx-RPE_cellular_component-Unnamed_2827
Genes (5): ALKBH5 NCOR2 PEF1 SNRNP70 VAPB

Column: mmc3.xlsx-RPE_cellular_component-Unnamed_2828
Genes (5): DBNL EFR3B H6PD RBM12B SRSF3

Column: mmc3.xlsx-RPE_cellular_component-Unnamed_2829
Genes (5): ANP32A DNAJC3 FBLN2 RABGGTA REEP3

Column: mmc3.xlsx-RPE_cellular_component-Unnamed_2830
Genes (5): NDUFA8 PAICS PPP2R5D RER1 TRIOBP

Column: mmc3.xlsx-RPE_cellular_component-Unnamed_2831
Genes (5): ADO IFITM3 RPL37A SLC37A4 TFIP11

Column: mmc3.xlsx-RPE_cellular_component-Unnamed_2832
Genes (5): AKAP12 SEH1L SRPRB SRSF4 STIM1

Column: mmc3.xlsx-RPE_cellular_component-Unnamed_2833
Genes (5): DDX3X IFI30 MARCKS NSFL1C RCC1

Column: mmc3.xlsx-RPE_cellular_component-Unnamed_2834
Genes (5): MTHFD1L P4HA2 RAB14 SIRPA U2SURP

Column: mmc3.xlsx-RPE_cellular_component-Unnamed_2835
Genes (5): FKBP1A KIF2A PARK7 PHYHIPL POLR2E

Column: mmc3.xlsx-RPE_cellular_component-Unnamed_2836
Genes (5): KDM1A KDSR NDUFA6 RAB18 SMPDL3B

Column: mmc3.xlsx-RPE_cellular_component-Unnamed_2837
Genes (5): ARGLU1 CISD1 CYP1B1 ELAVL1 GFM1

Column: mmc3.xlsx-RPE_cellular_component-Unnamed_2838
Genes (5): COLEC12 DES P3H3 SUCLG2 TAPT1

Column: mmc3.xlsx-RPE_cellular_component-Unnamed_2839
Genes (5): ATP6V1G1 NCAM2 NUDT5 PPP1R9B SAR1B

Column: mmc3.xlsx-RPE_cellular_component-Unnamed_2840
Genes (5): GNAZ MARK2 POR ROMO1 UBAC2

Column: mmc3.xlsx-RPE_cellular_component-Unnamed_2841
Genes (5): ABHD14B AIFM2 BLVRA NFS1 SNU13

Column: mmc3.xlsx-RPE_cellular_component-Unnamed_2842
Genes (5): EHD1 OGDHL PTGR1 SUN1 ZMYND8

Column: mmc3.xlsx-RPE_cellular_component-Unnamed_2843
Genes (5): CLTC NCOR2 NUCB1 PRPF4 SRSF10

Column: mmc3.xlsx-RPE_cellular_component-Unnamed_2845
Genes (5): CLIC4 MYO7A TFAM TRIOBP ZMYM2

Column: mmc3.xlsx-RPE_cellular_component-Unnamed_2846
Genes (5): HMGCL HSD17B4 PRPF40A SH3GLB1 TFIP11

Column: mmc3.xlsx-RPE_cellular_component-Unnamed_2847
Genes (5): AKAP12 NCAM1 PDK2 SMPD4 TMEM245

Column: mmc3.xlsx-RPE_cellular_component-Unnamed_2848
Genes (5): ALYREF HNRNPR HYOU1 IFI30 SSB

Column: mmc3.xlsx-RPE_cellular_component-Unnamed_2849
Genes (5): EPHB2 FHL2 LRPAP1 P4HA2 POLR2A

Column: mmc3.xlsx-RPE_cellular_component-Unnamed_2850
Genes (5): IQSEC1 KIF2A RING1 RPL31 SORCS2

Column: mmc3.xlsx-RPE_cellular_component-Unnamed_2851
Genes (5): DDX41 HSPG2 KDSR PDLIM5 RBM4

Column: mmc3.xlsx-RPE_cellular_component-Unnamed_2852
Genes (5): ELAVL1 MACROH2A1 RCC1L TAP2 TPRN

Column: mmc3.xlsx-RPE_cellular_component-Unnamed_2853
Genes (5): MTX3 NCBP1 PCYOX1 SRRT TAPT1

Column: mmc3.xlsx-RPE_cellular_component-Unnamed_2854
Genes (5): CREB1 DHRS3 MRTO4 PLRG1 SAR1B

Column: mmc3.xlsx-RPE_cellular_component-Unnamed_2855
Genes (5): FBP2 FDFT1 MDK SRP19 TARS1

Column: mmc3.xlsx-RPE_cellular_component-Unnamed_2856
Genes (5): LAMB2 MARK2 PADI2 PALLD PRODH

Column: mmc3.xlsx-RPE_cellular_component-Unnamed_2857
Genes (5): BLVRA RBM17 SDHB SNX12 SNX25

Column: mmc3.xlsx-RPE_cellular_component-Unnamed_2858
Genes (5): ERBIN MFAP2 PTGES3 PTGR1 SLC25A12

Column: mmc3.xlsx-RPE_cellular_component-Unnamed_2859
Genes (5): ALG9 CDKN2AIP CROCC ITPRID2 NUCB1

Column: mmc3.xlsx-RPE_cellular_component-Unnamed_2860
Genes (5): CLIC1 LPP LTBP1 RAI14 SCRN1

Column: mmc3.xlsx-RPE_cellular_component-Unnamed_2861
Genes (5): AP1M1 DDAH2 GULP1 PCSK6 SPCS3

Column: mmc3.xlsx-RPE_cellular_component-Unnamed_2862
Genes (5): AP2B1 COL4A1 IDH1 MYO7A WDR1

Column: mmc3.xlsx-RPE_cellular_component-Unnamed_2863
Genes (5): EFHD2 HNRNPLL NR2C2 PRPF40A RPL30

Column: mmc3.xlsx-RPE_cellular_component-Unnamed_2866
Genes (5): FHL2 HNRNPK PACSIN1 TKT UBR5

Column: mmc3.xlsx-RPE_cellular_component-Unnamed_2867
Genes (5): ATP2B1 CLYBL CYRIB RPL31 SEMA3B

Column: mmc3.xlsx-RPE_cellular_component-Unnamed_2868
Genes (5): EFTUD2 PLCD1 RBM4 SERPINB6 TM9SF2

Column: mmc3.xlsx-RPE_cellular_component-Unnamed_2869
Genes (5): DHX16 EPPK1 HDAC2 PCYOX1 STRAP

Column: mmc3.xlsx-RPE_cellular_component-Unnamed_2870
Genes (5): CPSF1 CREB1 KIAA1217 NDUFS1 UQCRB

Column: mmc3.xlsx-RPE_cellular_component-Unnamed_2871
Genes (5): DCAF1 PPP1R10 PTDSS1 TARS1 WASHC4

Column: mmc3.xlsx-RPE_cellular_component-Unnamed_2872
Genes (5): API5 LAMB2 PSAT1 SRCIN1 TMX1

Column: mmc3.xlsx-RPE_cellular_component-Unnamed_2873
Genes (5): CAPN1 CASP14 CERS1 GNL1 RBM17

Column: mmc3.xlsx-RPE_subcellular_localisation-Unnamed_172
Genes (29): ALG12 CCT2 CD9 CDC50A EPN1 FLNB GFAP HLA-B HLA-C HNRNPU KRT17 KRT2 KRT7 MAPK3 MAPRE3 MYH9 NDUFC2 NUMB RAB18 RAB5B RAP2B RBM15B SLC25A12 TBCD TMEM38A TRAPPC1 TWF1 UFL1 UQCRQ

Column: mmc3.xlsx-RPE_subcellular_localisation-Unnamed_173
Genes (29): BSG CKAP4 CLTC CNN2 DDX42 DYNLL1 EFEMP2 ERLIN1 FDFT1 FLNA HIP1 HNRNPC INPP5K ITGB4 KRT19 LPCAT1 MARCKS NDUFS1 NPM1 PALLD PKM PLEKHA7 PRNP PYGL RPTOR TCP1 TMEM214 TTR UBXN6

Column: mmc3.xlsx-RPE_subcellular_localisation-Unnamed_210
Genes (24): AP1M1 ARFGEF2 C3 CAMSAP3 CCT8 CD9 CDC42EP4 CKAP4 DAD1 FLNA FOLR1 HSPG2 LYZ MYH10 OXCT1 PIAS1 RAB35 RALA SLC26A11 SLC2A1 TCIRG1 TFAM TUBA1A VDAC1

Column: mmc3.xlsx-RPE_subcellular_localisation-Unnamed_211
Genes (24): ATP6AP2 CAV1 CDC50A COL11A1 CPT1A EIF3B ITGA3 KPNB1 KRT16 KRT18 LIPG LMAN1 MACROH2A1 PADI2 PARK7 PPT1 PRKCD S100A7 SNAP23 SRC SRPRB TIMP3 UQCRC1 ZC3H14

Column: mmc3.xlsx-RPE_subcellular_localisation-Unnamed_212
Genes (24): AGRN ALYREF ATP1B2 CCAR1 CKAP5 COG6 COL5A1 COLGALT1 DES DLD FTL HDAC2 ILF2 MFN2 MVP PDXK PKP2 PPL RAB2A RAC3 RHOF SLC30A7 TRIM28 TSPAN8

Column: mmc3.xlsx-RPE_subcellular_localisation-Unnamed_213
Genes (24): ARFGEF2 CFL1 CKAP4 CKAP5 CSTB CTNNBL1 DAD1 FBP2 FERMT2 FOLR1 GDI2 HLA-B ITGB4 LMBRD1 MDH1 NDUFA9 NDUFB7 PCBP1 PRDX1 RBM39 RDH5 SLC27A2 STBD1 YWHAZ

Column: mmc3.xlsx-RPE_subcellular_localisation-Unnamed_214
Genes (24): AGL ATP6AP2 ATP8A1 CAT CDK5RAP3 CTBS DHX9 EPB41L3 FUS GPC1 HLA-A LAMC1 MAPK1 MFAP2 PRKCD RNH1 RPTOR SNX4 SRC SRP14 SUDS3 TMED7 TMPO VCL

Column: mmc3.xlsx-RPE_subcellular_localisation-Unnamed_215
Genes (24): ADAR AGRN AHNAK C2CD5 CLTA CPPED1 CTNNB1 DES DPP7 ENO2 INPP5K KRT17 L2HGDH MAPK1 MFGE8 MVP NCSTN NDUFA10 NID1 NUP37 PLAA SLC25A1 SNRPA1 UGGT1

Column: mmc3.xlsx-RPE_subcellular_localisation-Unnamed_216
Genes (23): APEH BCAS2 CSTA EFEMP2 FAM8A1 FBP2 GDI2 HNRNPC IQGAP1 KRT8 LSM14A MTHFD1 PFN1 RAB38 RNASE1 RPA1 SERPINA1 SERPINA3 SURF4 TPM2 TPM4 UQCRC2 YWHAZ

Column: mmc3.xlsx-RPE_subcellular_localisation-Unnamed_217
Genes (24): AGA ANP32E AP1G1 APEX1 ATP8A1 CST3 DKC1 DNM1L FABP5 GOLGA2 HLA-A HNRNPC KRT2 KRT6A MAGI2 MFAP2 NDUFB10 PFKL PPA1 PTGIS SDCBP SRSF1 SULF1 YBX3

Column: mmc3.xlsx-RPE_subcellular_localisation-Unnamed_218
Genes (24): ANXA6 C1orf35 CCT2 CDC5L COL4A1 CPPED1 GSTP1 H3-7 IDH3G MARCKS NDUFAF1 NPC1 NUP62 PARP4 PLAA PRKCD RAB10 RAP2A RTCA SORBS3 SRC TCP1 THBS1 VAPB

Column: mmc3.xlsx-RPE_subcellular_localisation-Unnamed_223
Genes (22): ANXA11 CD46 FBN1 FTL GNAO1 IFITM3 IGF1R KRT18 KRT80 LGALS3 MRTO4 MYO7A NDUFC2 OLA1 PDHX RBM25 RRAS SCRIB SIRPA TMED2 USO1 VAMP3

Column: mmc3.xlsx-RPE_subcellular_localisation-Unnamed_224
Genes (22): ALDOA ANK2 AP1S2 CKAP4 CNP CXADR ELOB HARS2 HLA-B HNRNPK IDH1 LMNB2 MAP2K2 MFGE8 PCYOX1 PIN1 SEH1L SLC25A4 SLC2A3 SPCS2 TOLLIP VPS4A

Column: mmc3.xlsx-RPE_subcellular_localisation-Unnamed_226
Genes (22): ACTN1 AGA AGRN ANXA11 APP BRD4 CCT8 CDH3 CPNE1 HSPB1 KRAS MFN2 MTA1 MYO7A PDCD6IP PGM5 PLOD1 PPT1 RHOB SF1 SLC35E1 TES

Column: mmc3.xlsx-RPE_subcellular_localisation-Unnamed_227
Genes (22): DSC1 GDI2 HLA-B KIRREL1 KPNB1 KRT80 MAN2B1 NDUFB3 NEXN NUP205 PAFAH1B1 PARP4 PCYOX1 RAB10 RAB5A RAP2B RER1 SERPINA1 SNAP23 SNAP29 SNRNP40 TUBB4A

Column: mmc3.xlsx-RPE_subcellular_localisation-Unnamed_228
Genes (22): ABCB6 ACADS ACTA2 ALDOA ANXA11 AP1M1 ATP6V1D ATP8A1 CAPG CLTC CNN1 EGFR KPNB1 MBP MSN PDXK PKM SARNP SDHA SLC2A1 SULF1 XRCC5

Column: mmc3.xlsx-RPE_subcellular_localisation-Unnamed_229
Genes (22): AARS2 ACTN4 BAX CPPED1 CSRP1 CSTB CTSZ FKBP1A GRPEL1 HNRNPA3 IMPDH2 MYH11 NAPRT PARK7 PCSK6 PDCD6IP PPT1 RBBP5 SDCBP SRI THY1 TUBB

Column: mmc3.xlsx-RPE_subcellular_localisation-Unnamed_525
Genes (12): ALDOC CPNE1 CSPG4 CYRIB DDX42 MANBA NCAM1 PRKAR2A SIN3A SRI VAMP3 WFS1

Column: mmc3.xlsx-RPE_subcellular_localisation-Unnamed_526
Genes (12): BCKDK CAPN1 CD46 CPSF6 CTSC KRT14 MANBA PCSK6 SRI SSR4 SUPT5H WFS1

Column: mmc3.xlsx-RPE_subcellular_localisation-Unnamed_527
Genes (12): CPSF6 CTSC EMG1 PAFAH1B2 PRPF19 PSMD5 QPRT RAP2B SPON2 TMPO TOLLIP WFS1

Column: mmc3.xlsx-RPE_subcellular_localisation-Unnamed_528
Genes (12): CAST CLU CTSC DIPK2A NANS PCDH7 PDHX PRPF19 SERPINB6 SMARCC2 SNRNP70 TMPO

Column: mmc3.xlsx-RPE_subcellular_localisation-Unnamed_529
Genes (12): CAND1 CERS1 FKBP10 H3-7 LTA4H PAFAH1B1 PDHX PITPNB RHOF SART3 SMARCC2 VCL

Column: mmc3.xlsx-RPE_subcellular_localisation-Unnamed_530
Genes (11): C2CD5 CPNE1 LTA4H NUP107 POLR2E PRPS2 PXMP2 RHOF RLBP1 SART3 SNAP29

Column: mmc3.xlsx-RPE_subcellular_localisation-Unnamed_532
Genes (11): AP1S2 ARHGDIA DIPK2A IMPDH2 IQGAP1 KRR1 LCMT1 NUP107 POLR2A RAB35 SNRPD3

Column: mmc3.xlsx-RPE_subcellular_localisation-Unnamed_533
Genes (11): ALKBH5 ARHGDIA CBX8 CDC50A GAPDH IQSEC1 KRR1 MAPK1 NUMB PKM SLC25A22

Column: mmc3.xlsx-RPE_subcellular_localisation-Unnamed_534
Genes (11): ANKFY1 CBX8 GAPDH LLGL1 LNPEP NDUFV1 PDXP RABGGTA SRRT SRSF9 TIMM44

Column: mmc3.xlsx-RPE_subcellular_localisation-Unnamed_535
Genes (11): HNRNPDL IMPDH2 IQGAP2 LMNB2 LNPEP NUP155 PAICS RTCB SEC22B SRSF9 TIMM44

Column: mmc3.xlsx-RPE_subcellular_localisation-Unnamed_536
Genes (11): CCT6A DNAJC3 EPPK1 HBA1 IQGAP2 LNPEP MYH9 NCOR2 NDUFS7 NDUFV2 REEP6

Column: mmc3.xlsx-RPE_subcellular_localisation-Unnamed_657
Genes (10): GAPDH GTF3C1 HINT1 HLA-A PPM1B PTBP1 RALA RNASE1 TRAPPC1 VMA12

Column: mmc3.xlsx-RPE_subcellular_localisation-Unnamed_658
Genes (10): AP2M1 CEBPB CHD4 CMAS HINT1 ITGA3 NUBP1 PTBP1 TM9SF4 TMEM106B

Column: mmc3.xlsx-RPE_subcellular_localisation-Unnamed_659
Genes (10): ANK2 BAX CAMK2A CEBPB CHD4 LSS PCBP1 RANBP2 SRSF9 SYPL1

Column: mmc3.xlsx-RPE_subcellular_localisation-Unnamed_660
Genes (10): ANK2 B4GALT7 CST3 DYNLRB1 LCMT1 MTREX PCBP1 TBCA TRAPPC8 ZFPL1

Column: mmc3.xlsx-RPE_subcellular_localisation-Unnamed_661
Genes (10): AGL DDAH1 DYNLRB1 GSTP1 IFITM3 NUP155 RAB33B SFPQ TBCA VAMP3

Column: mmc3.xlsx-RPE_subcellular_localisation-Unnamed_662
Genes (10): ABCC1 NCSTN PKP2 PPIH RAB33B RBP1 SEH1L SFPQ SYNE2 UCHL1

Column: mmc3.xlsx-RPE_subcellular_localisation-Unnamed_663
Genes (10): CAPN2 IFITM3 OLA1 PDHB PPIH SF3B6 SIRPA SLC2A3 SYNE2 TPM1

Column: mmc3.xlsx-RPE_subcellular_localisation-Unnamed_664
Genes (10): DDX3X EDC4 FKBP1A NDUFB4 NUP35 PDHB PDLIM3 PPP1R7 TPM1 U2AF2

Column: mmc3.xlsx-RPE_subcellular_localisation-Unnamed_665
Genes (10): CA2 EDC4 POGLUT1 RPL13 SIRPA SUN1 TMEM38A U2AF2 WDR77 XRCC6

Column: mmc3.xlsx-RPE_subcellular_localisation-Unnamed_666
Genes (10): AKR1B1 COLEC12 EEF2 IGFBP7 IRF2BPL MYO1C PLOD1 RPL13 SAR1B XRCC6

Column: mmc3.xlsx-RPE_subcellular_localisation-Unnamed_667
Genes (10): AHNAK2 EEF2 ITGB4 MMP14 MYO1C NUCB1 SAR1B STT3B TARDBP VBP1

Column: mmc3.xlsx-RPE_subcellular_localisation-Unnamed_668
Genes (10): ADK AHNAK2 AP1M1 HCFC1 MAP4 MMP14 MYO7A SLMAP SNRPA UQCRC1

Column: mmc3.xlsx-RPE_subcellular_localisation-Unnamed_669
Genes (10): APEH BANF1 CCT8 HCFC1 IDH1 MAP4 MSN PTGIS SMPD4 UNC13D

Column: mmc3.xlsx-RPE_subcellular_localisation-Unnamed_671
Genes (10): ELMO2 FABP5 GATAD2A MYLK NDUFB7 PPT1 PSMC5 SART1 SCRN1 THOC2

Column: mmc3.xlsx-RPE_subcellular_localisation-Unnamed_672
Genes (10): AP1M1 COL1A2 GATAD2A MAN2B1 MYH10 NUP93 PDXK PSMC5 SYMPK TECR

Column: mmc3.xlsx-RPE_subcellular_localisation-Unnamed_673
Genes (10): CCAR2 CSTB LONP1 MYH10 NDUFS1 NUP93 SNAP29 SNRPB2 TSPAN14 WDFY2

Column: mmc3.xlsx-RPE_subcellular_localisation-Unnamed_674
Genes (10): AP2M1 BSCL2 C4A CCAR2 DDX23 LONP1 MAPK1 RALY SEC61A2 TMX1

Column: mmc3.xlsx-RPE_subcellular_localisation-Unnamed_675
Genes (10): ANXA11 BAX BSCL2 DDX23 JAM3 RPL4 SLC25A1 TOP1 TSPAN14 UROD

Column: mmc3.xlsx-RPE_subcellular_localisation-Unnamed_676
Genes (10): AGL COG6 HLA-B IKBIP MACF1 MYH9 RBM14 RPL4 TOP1 UBA2

Column: mmc3.xlsx-RPE_subcellular_localisation-Unnamed_677
Genes (10): ARL2 CCT2 CSPG4 HAAO HLA-B MACF1 MT-ND1 NAPRT NID2 RBM14

Column: mmc3.xlsx-RPE_subcellular_localisation-Unnamed_678
Genes (9): ATP6V1D CAPN2 CSPG4 MAVS MT-ND1 PPIB PRKDC SBDS SMC3

Column: mmc3.xlsx-RPE_subcellular_localisation-Unnamed_679
Genes (10): ACTA2 CTSZ DCTN1 GNPDA2 NDRG1 PIN1 PRKDC SMC3 TOLLIP TUBA1A

Column: mmc3.xlsx-RPE_subcellular_localisation-Unnamed_680
Genes (10): APMAP CALD1 CCT3 CRAT DCTN1 HSPB1 NDRG1 TMED7 TOLLIP UBXN6

Column: mmc3.xlsx-RPE_subcellular_localisation-Unnamed_681
Genes (10): ABI2 CALD1 CLU CRAT EPN1 GPI KIF21A MYRIP PIAS1 STS

Column: mmc3.xlsx-RPE_subcellular_localisation-Unnamed_682
Genes (10): CLU ERLIN1 KIF21A LZTFL1 MT-ND4 PGRMC1 PRPF3 SNAP23 TMED7 TRAPPC1

Column: mmc3.xlsx-RPE_subcellular_localisation-Unnamed_683
Genes (10): ABCD1 BDH2 CSTF3 EPN1 ILF2 MT-ND4 PRPF3 SERPINA1 TMED10 ZC3H14

Column: mmc3.xlsx-RPE_subcellular_localisation-Unnamed_684
Genes (10): APEH CSTF3 CTR9 DCTN2 GOLGA2 ILF2 KRT5 NUP98 NUTF2 TMEM43

Column: mmc3.xlsx-RPE_subcellular_localisation-Unnamed_685
Genes (10): CDIPT CTR9 KRT1 KRT19 MAD2L1 NUP98 PDCD6IP RAC3 SLC2A1 UBE2N

Column: mmc3.xlsx-RPE_subcellular_localisation-Unnamed_687
Genes (10): ABCE1 ACSS1 ACTN4 GLS NUCKS1 PARP1 SERPINA1 SRP9 VAPB WASL

Column: mmc3.xlsx-RPE_subcellular_localisation-Unnamed_688
Genes (10): GLS GOLGA2 LMOD1 MAP1B NUCKS1 SF3B2 SRPRB STX8 UBE2M YKT6

Column: mmc3.xlsx-RPE_subcellular_localisation-Unnamed_689
Genes (10): FABP5 LMOD1 NDUFA6 RAB33B SF3B2 SLC2A1 SUPT6H TAX1BP3 TPR TRIM28

Column: mmc3.xlsx-RPE_subcellular_localisation-Unnamed_690
Genes (10): ALDH1A1 CCDC47 DBNL GRWD1 POR PRMT5 SUPT6H TBL2 TPR UTRN

Column: mmc3.xlsx-RPE_subcellular_localisation-Unnamed_691
Genes (10): BASP1 DHX9 DUSP3 EEF2 HPRT1 HSD17B4 PARK7 PRMT5 RBM39 UTRN

Column: mmc3.xlsx-RPE_subcellular_localisation-Unnamed_692
Genes (10): ALYREF BASP1 CKB DDR2 DDX41 DHX9 MANBA MMP14 PDLIM4 RCN2

Column: mmc3.xlsx-RPE_subcellular_localisation-Unnamed_694
Genes (10): ADAR ARID1A CD82 CLTB CRK DDX41 NES PKM SNRPA1 SPCS3

Column: mmc3.xlsx-RPE_subcellular_localisation-Unnamed_695
Genes (10): ACO1 ADAR ARID1A CTSC CYRIB GATAD2B GCN1 IMPDH2 LGALS3 UQCRB

Column: mmc3.xlsx-RPE_subcellular_localisation-Unnamed_696
Genes (10): CAPN1 GATAD2B HBA1 IMPDH2 NUP107 NUP210 NUP93 S100A9 TOR1AIP1 TUBA1A

Column: mmc3.xlsx-RPE_subcellular_localisation-Unnamed_697
Genes (10): CFL1 FLG GAPDH HBA1 MDH1 PDIA5 RPA1 RPL4 S100A9 UBXN6

Column: mmc3.xlsx-RPE_subcellular_localisation-Unnamed_698
Genes (10): BUB3 CSPG4 FLG KRT16 PDIA5 PGAM5 RAB35 RIDA RNH1 SMC1A

Column: mmc3.xlsx-RPE_subcellular_localisation-Unnamed_699
Genes (10): BUB3 CD46 CDC50A CHERP HSPA4 PAFAH1B2 SMARCE1 SMC1A TIAL1 VPS4A

Column: mmc3.xlsx-RPE_subcellular_localisation-Unnamed_700
Genes (10): ABR AGPAT4 ENO2 NASP NUP155 PCDH7 PRPF31 SMARCE1 TIAL1 UFL1

Column: mmc3.xlsx-RPE_subcellular_localisation-Unnamed_701
Genes (10): ARFGAP1 C2CD5 DKC1 GSTM3 HINT1 HNRNPM MOGS PCDH7 PRPF31 UFL1

Column: mmc3.xlsx-RPE_subcellular_localisation-Unnamed_702
Genes (10): CAND1 DKC1 FLNA HNRNPM NDUFS7 NUP153 PHC2 RAC3 TOLLIP WDR33

Column: mmc3.xlsx-RPE_subcellular_localisation-Unnamed_703
Genes (10): ACTR1A CLU DAG1 FLNA MFN2 NAT10 SRRM1 THOP1 USO1 WDR33
